Paper: PMC4108198
Source: Rummagene, which extracts columns of genes from supplementary tables. Genes are given as human symbols even where the study used another organism, and not in the table's order.

Column: v1.xml-Table_12-CONFIRMED_AD_RISK_LOCI_IDENTIFIED_USING_ADNI_DATA
Genes (36): PICALM, NCAM2, ATXN1, CHRFAM7A, CLU, ARSB, HLA-DPB1, NXPH1, CYP19A1, EPC2, HFE, CNTN5, EFNA5, ZNF292, CAND1, RELN, PPP3R1, EPHA4, ERBB4, CD33, CSMD1, TP63, BIN1, CR1, PPP3CA, CSMD2, TOMM40, PRUNE2, MICU2, CADPS2, GSTT1, CDH8, NRXN1, CD2AP, TF, MAGI2
